Paper: PMC5193459
Source: Rummagene, which extracts columns of genes from supplementary tables. Genes are given as human symbols even where the study used another organism, and not in the table's order.

Column: pone.0168968.s009.xlsx-Dharmacon_OTP_siRNA_Area-Symbol
Caption: were observed in the On-Target Plus siRNA screen (Fig 5A and 5B; S2 and **S3**)  Dharmacon OTP siRNA screen data.(XLSX)  Click here for additional data file
Genes (661): AIRE, AKTIP, AMFR, ANAPC11, ANKIB1, AREL1, ARIH1, ARIH2, ARK2C, ASB1, ASB10, ASB11, ASB12, ASB13, ASB14, ASB15, ASB16, ASB17, ASB18, ASB2, ASB3, ASB4, ASB5, ASB6, ASB7, ASB8, ASB9, ATXN3, BAHD1, BAP1, BARD1, BAZ1B, BAZ2B, BFAR, BIRC2, BIRC3, BIRC6, BIRC7, BMI1, BRAP, BRCA1, BRCC3, BRPF1, BRPF3, BTRC, CACUL1, CALCOCO2, CAND1, CAND2, CBL, CBLB, CBLC, CBLL1, CBLL2, CCL20, CCNF, CDC34, CGRRF1, CHD4, CHD5, CHFR, CISH, CNOT4, COP1, COPS5, CUL1, CUL2, CUL3, CUL4A, CUL4B, CUL5, CUL7, CUL9, CXXC1, CYLD, DCUN1D1, DCUN1D2, DCUN1D3, DCUN1D4, DCUN1D5, DPF1, DPF2, DPF3, DTX1, DTX2, DTX3, DTX3L, DTX4, DZIP3, EEA1, FBH1, FBXL12, FBXL13, FBXL14, FBXL15, FBXL16, FBXL17, FBXL18, FBXL19, FBXL2, FBXL20, FBXL22, FBXL3, FBXL4, FBXL5, FBXL6, FBXL7, FBXL8, FBXO10, FBXO11, FBXO15, FBXO16, FBXO17, FBXO2, FBXO21, FBXO22, FBXO24, FBXO25, FBXO27, FBXO28, FBXO3, FBXO30, FBXO31, FBXO32, FBXO33, FBXO34, FBXO36, FBXO38, FBXO39, FBXO4, FBXO40, FBXO41, FBXO42, FBXO43, FBXO44, FBXO45, FBXO46, FBXO47, FBXO48, FBXO5, FBXO6, FBXO7, FBXO8, FBXO9, FBXW10, FBXW11, FBXW12, FBXW2, FBXW4, FBXW5, FBXW7, FBXW8, FBXW9, FSD1L, G2E3, HACE1, HECTD1, HECTD2, HECTD3, HECTD4, HECW1, HECW2, HERC1, HERC2, HERC3, HERC4, HERC5, HERC6, HLTF, HR, HRC, HUWE1, INTS12, IRF2BP1, ISL1, ITCH, JADE1, JADE2, JADE3, JOSD1, JOSD2, KDM1B, KDM2A, KDM2B, KDM5B, KDM5C, KDM5D, KDM7A, KMT2B, KMT2C, KMT2D, KRTAP5-9, LGR6, LMO7, LMTK3, LNX1, LNX2, LONRF1, LONRF2, LONRF3, LPXN, LRSAM1, LTN1, MAP3K1, MARCHF1, MARCHF10, MARCHF11, MARCHF2, MARCHF3, MARCHF4, MARCHF5, MARCHF6, MARCHF7, MARCHF8, MARCHF9, MDM2, MDM4, MEFV, MEX3A, MEX3B, MEX3C, MEX3D, MGRN1, MIB1, MIB2, MID1, MID2, MKRN1, MKRN2, MKRN3, MLLT10, MLLT6, MNAT1, MPND, MSL2, MTF2, MUL1, MYCBP2, MYLIP, MYSM1, NCCRP1, NEDD4, NEDD4L, NEURL1, NEURL2, NHLRC1, NLRC5, NOAZFP, NSD1, NSD2, NSD3, OBI1, OIT3, OTUB1, OTUB2, OTUD1, OTUD4, OTUD5, OTUD6B, OTUD7A, OTUD7B, PAAF1, PAN2, PARP11, PATZ1, PCGF1, PCGF2, PCGF3, PCGF5, PCGF6, PDC, PDZRN3, PDZRN4, PEX10, PEX2, PHF1, PHF10, PHF11, PHF12, PHF13, PHF14, PHF19, PHF2, PHF20, PHF20L1, PHF21A, PHF21B, PHF23, PHF3, PHF5A, PHF6, PHF7, PHF8, PHRF1, PJA1, PJA2, PML, PPIL2, PRICKLE1, PRICKLE2, PRICKLE3, PRICKLE4, PRKN, PRPF19, PRPF8, PSMD14, RAB40A, RAB40AL, RAB40B, RAB40C, RAD18, RAG1, RAPSN, RBBP6, RBCK1, RBX1, RC3H1, RC3H2, RCHY1, RFFL, RFPL1, RFPL2, RFPL3, RFPL4A, RFPL4AL1, RFPL4B, RFWD3, RING1, RLIM, RNF10, RNF103, RNF11, RNF111, RNF112, RNF113A, RNF113B, RNF114, RNF115, RNF121, RNF122, RNF123, RNF125, RNF126, RNF128, RNF13, RNF130, RNF133, RNF135, RNF138, RNF139, RNF14, RNF141, RNF144A, RNF144B, RNF145, RNF146, RNF148, RNF149, RNF150, RNF151, RNF152, RNF157, RNF166, RNF167, RNF168, RNF169, RNF17, RNF170, RNF175, RNF180, RNF181, RNF182, RNF183, RNF185, RNF186, RNF19A, RNF19B, RNF2, RNF20, RNF207, RNF208, RNF213, RNF214, RNF215, RNF216, RNF217, RNF220, RNF222, RNF24, RNF25, RNF26, RNF31, RNF32, RNF34, RNF38, RNF39, RNF4, RNF40, RNF41, RNF43, RNF44, RNF5, RNF6, RNF7, RNF8, RNFT1, RNFT2, RSF1, RSPRY1, RUFY1, SCEL, SENP2, SH3RF1, SH3RF2, SH3RF3, SHPRH, SIAH2, SKP2, SMURF1, SMURF2, SOCS1, SOCS2, SOCS3, SOCS4, SOCS5, SOCS6, SOCS7, SPSB1, SPSB2, SPSB3, SPSB4, STAMBP, STAMBPL1, STUB1, SYTL3, SYTL4, SYVN1, THNSL2, TNFAIP3, TNFRSF25, TOPORS, TRAF3, TRAF4, TRAF5, TRAF6, TRAF7, TRAIP, TRIL, TRIM10, TRIM11, TRIM13, TRIM14, TRIM15, TRIM17, TRIM2, TRIM21, TRIM22, TRIM23, TRIM24, TRIM25, TRIM26, TRIM27, TRIM28, TRIM29, TRIM3, TRIM31, TRIM32, TRIM33, TRIM35, TRIM37, TRIM38, TRIM39, TRIM4, TRIM40, TRIM41, TRIM42, TRIM43, TRIM43B, TRIM45, TRIM46, TRIM47, TRIM48, TRIM49, TRIM49B, TRIM5, TRIM50, TRIM51, TRIM51G, TRIM52, TRIM54, TRIM55, TRIM56, TRIM58, TRIM59, TRIM6, TRIM6-TRIM34, TRIM60, TRIM61, TRIM62, TRIM63, TRIM64, TRIM64B, TRIM64C, TRIM65, TRIM67, TRIM68, TRIM69, TRIM71, TRIM72, TRIM73, TRIM74, TRIM75, TRIM77, TRIM8, TRIML1, TRIP12, TSG101, TTC3, TULP4, UBA1, UBA3, UBA5, UBA6, UBA7, UBE2A, UBE2B, UBE2C, UBE2D1, UBE2D2, UBE2D3, UBE2D4, UBE2E1, UBE2E2, UBE2E3, UBE2F, UBE2G1, UBE2G2, UBE2H, UBE2I, UBE2J1, UBE2J2, UBE2K, UBE2L3, UBE2L6, UBE2M, UBE2N, UBE2NL, UBE2O, UBE2Q1, UBE2Q2, UBE2QL1, UBE2R2, UBE2S, UBE2T, UBE2U, UBE2V1, UBE2V2, UBE2W, UBE2Z, UBE3A, UBE3B, UBE3C, UBE4A, UBE4B, UBL3, UBL4A, UBL5, UBOX5, UBR1, UBR2, UBR3, UBR5, UBTD1, UBTD2, UCHL1, UCHL3, UCHL5, UCK2, UEVLD, UFD1, UHRF1, UHRF2, UNK, USP1, USP10, USP11, USP12, USP13, USP14, USP15, USP16, USP17L2, USP18, USP19, USP2, USP20, USP21, USP22, USP24, USP25, USP26, USP27X, USP28, USP29, USP3, USP30, USP31, USP32, USP33, USP34, USP35, USP36, USP37, USP38, USP39, USP4, USP40, USP42, USP43, USP44, USP45, USP46, USP47, USP48, USP49, USP5, USP50, USP51, USP53, USP54, USP6, USP7, USP8, USP9X, USP9Y, USPL1, VCPIP1, VPS11, VPS18, VPS41, VPS8, WDR24, WDR59, WDSUB1, WSB1, WSB2, WWP1, XIAP, YOD1, ZFAND5, ZFAND6, ZMYND11, ZNF185, ZNF547, ZNF592, ZNRF1, ZNRF2, ZNRF3, ZNRF4, ZRANB1, ZSWIM2

Column: pone.0168968.s010.xlsx-Ambion_siRNA_Area-Symbol
Caption: Ambion Silencer Select siRNA screen data.(XLSX)  Click here for additional data file
Genes (1065): ABI2, ABRAXAS1, ABRAXAS2, ACTB, ACTG1, ACVR1B, AGL, AICDA, AIRE, AKT1, AKTIP, ALG13, AMBRA1, AMFR, ANAPC1, ANAPC10, ANAPC11, ANAPC13, ANAPC15, ANAPC16, ANAPC2, ANAPC4, ANAPC5, ANAPC7, ANKIB1, APC2, AREL1, ARIH1, ARIH2, ARK2C, ARRB1, ARRB2, ARRDC3, ARRDC4, ASB1, ASB10, ASB11, ASB12, ASB13, ASB14, ASB15, ASB16, ASB17, ASB18, ASB2, ASB3, ASB4, ASB5, ASB6, ASB7, ASB8, ASB9, ASXL1, ATG3, ATG7, ATP6V0C, ATRIP, ATRX, ATXN3, ATXN3L, AURKA, AXIN1, AXIN2, B2M, BABAM1, BABAM2, BAG5, BAG6, BAP1, BARD1, BCL10, BCL2, BCOR, BFAR, BID, BIRC2, BIRC3, BIRC5, BIRC6, BIRC7, BLMH, BLZF1, BMI1, BRAP, BRCA1, BRCA2, BRCC3, BTBD1, BTBD2, BTRC, BUB1B, BUB3, CACUL1, CALR, CAND1, CAND2, CASC3, CASP10, CASP8, CBFB, CBL, CBLB, CBLC, CBLL1, CBLL2, CBS, CBX8, CCDC22, CCDC50, CCNB1, CCNB1IP1, CCNC, CCNF, CCT2, CD40, CDC14B, CDC16, CDC20, CDC23, CDC26, CDC27, CDC34, CDC73, CDCA3, CDH1, CDK2, CDK5RAP3, CDK8, CDKN1A, CDKN1B, CDKN2A, CGRRF1, CHD5, CHEK2, CHFR, CISH, CLU, CNOT4, COMMD1, COP1, COPS5, COPS6, CRBN, CRY1, CRY2, CTR9, CUL1, CUL2, CUL3, CUL4A, CUL4B, CUL5, CUL7, CUL9, CXCR4, CYLD, DAXX, DCAF1, DCAF10, DCAF11, DCAF12, DCAF13, DCAF15, DCAF16, DCAF17, DCAF4, DCAF5, DCAF6, DCAF7, DCAF8, DCST1, DCUN1D1, DDA1, DDB1, DDB2, DERL1, DET1, DIABLO, DIO2, DLG3, DNAJA1, DNAJA3, DNAJB2, DNAJC2, DNM1L, DPF1, DPF2, DTL, DTX1, DTX2, DTX3, DTX3L, DTX4, DYRK2, DZIP3, E4F1, EGFR, EGR2, EIF3F, EIF3H, EIF4E2, ELOA2, ELOB, ELOC, ENC1, ENY2, EPS15, ERCC8, FAAP20, FAF1, FAF2, FAN1, FANCF, FANCL, FBH1, FBXL12, FBXL13, FBXL14, FBXL15, FBXL16, FBXL17, FBXL18, FBXL19, FBXL2, FBXL20, FBXL22, FBXL3, FBXL4, FBXL5, FBXL6, FBXL7, FBXL8, FBXO10, FBXO11, FBXO15, FBXO16, FBXO17, FBXO2, FBXO21, FBXO22, FBXO24, FBXO25, FBXO27, FBXO28, FBXO3, FBXO30, FBXO31, FBXO32, FBXO33, FBXO34, FBXO36, FBXO38, FBXO39, FBXO4, FBXO40, FBXO41, FBXO42, FBXO43, FBXO44, FBXO45, FBXO46, FBXO47, FBXO48, FBXO5, FBXO6, FBXO7, FBXO8, FBXO9, FBXW10, FBXW11, FBXW12, FBXW2, FBXW4, FBXW5, FBXW7, FBXW8, FBXW9, FEM1A, FEM1B, FEM1C, FHIT, FOXL2, FOXO1, FZD4, FZD5, FZD6, FZD8, FZR1, G2E3, GAN, GAPDH, GGN, GLMN, GPR37, GRIK2, GSK3B, GTPBP4, HACE1, HAMP, HDAC6, HECTD1, HECTD2, HECTD3, HECTD4, HECW1, HECW2, HERC1, HERC2, HERC3, HERC4, HERC5, HERC6, HFE, HIF1A, HLTF, HM13, HPRT1, HSPA1A, HSPA1B, HSPA5, HSPA8, HSPA9, HSPB1, HSPBP1, HSPD1, HUWE1, IDE, IKBKG, ILRUN, IRAK1, IRF2BP1, IRF2BPL, ITCH, JKAMP, JOSD1, JOSD2, KBTBD13, KBTBD7, KCNH2, KCNQ3, KCTD10, KCTD11, KCTD13, KDM2A, KDM2B, KDM4A, KEAP1, KIF18A, KLHL10, KLHL12, KLHL13, KLHL15, KLHL17, KLHL2, KLHL20, KLHL21, KLHL22, KLHL24, KLHL25, KLHL3, KLHL36, KLHL40, KLHL41, KLHL42, KLHL7, KLHL8, KLHL9, KMT2C, LEO1, LMO7, LNPEP, LNX1, LNX2, LONRF1, LONRF2, LONRF3, LRR1, LRRC41, LRRK2, LRSAM1, LTBR, LTN1, LYN, MAD1L1, MAD2L1, MAD2L2, MAGEA2, MAGEA2B, MAGEC2, MALT1, MAP3K1, MARCHF1, MARCHF10, MARCHF11, MARCHF2, MARCHF3, MARCHF4, MARCHF5, MARCHF6, MARCHF7, MARCHF8, MARCHF9, MARK4, MC1R, MC4R, MDM2, MDM4, MED1, MED10, MED11, MED12, MED17, MED20, MED21, MED23, MED24, MED27, MED31, MED6, MED7, MED8, MEX3A, MEX3B, MEX3C, MEX3D, MFN2, MGRN1, MIB1, MIB2, MID1, MID2, MKRN1, MKRN2, MKRN3, MNAT1, MOAP1, MOCS3, MPND, MSL2, MUL1, MVB12A, MYCBP2, MYLIP, MYOD1, MYSM1, N4BP1, NAE1, NAIP, NBR1, NDFIP1, NDFIP2, NEDD4, NEDD4L, NEDD8, NEURL1, NEURL1B, NEURL2, NEURL3, NEUROD2, NFE2L2, NFKBIA, NFX1, NFXL1, NGFR, NHLRC1, NKD2, NLK, NLRC4, NOSIP, NPEPPS, NSD1, NSD2, NSD3, NSFL1C, NSMCE1, NSMCE2, NUB1, NUP62, NXN, OBI1, OPTN, OS9, OSTM1, OTUB1, OTUB2, OTUD1, OTUD3, OTUD4, OTUD5, OTUD6A, OTUD6B, OTUD7A, OTUD7B, OTULIN, PA2G4, PACRG, PAF1, PAN2, PARK7, PARP10, PATZ1, PAX6, PAXIP1, PCBP2, PCGF1, PCGF2, PCGF3, PCGF5, PCGF6, PCNP, PDCL3, PDE4D, PDZD4, PDZRN3, PDZRN4, PEDS1, PELI1, PELI2, PELI3, PER1, PER2, PER3, PEX10, PEX12, PEX2, PHC1, PHF14, PHF21A, PHF7, PHIP, PHRF1, PIAS1, PIAS2, PIAS3, PIAS4, PINK1, PJA1, PJA2, PLK1, PML, POLR2A, POU5F1, PPARA, PPARGC1A, PPIL2, PRICKLE1, PRKACA, PRKACB, PRKAR1A, PRKAR2A, PRKAR2B, PRKCQ, PRKN, PRMT3, PRPF19, PRPF8, PRR5L, PSMA1, PSMA2, PSMA3, PSMA4, PSMA5, PSMA6, PSMA7, PSMA8, PSMB1, PSMB10, PSMB11, PSMB2, PSMB3, PSMB4, PSMB5, PSMB6, PSMB7, PSMB8, PSMB9, PSMC1, PSMC2, PSMC3, PSMC4, PSMC5, PSMC6, PSMD1, PSMD10, PSMD11, PSMD12, PSMD13, PSMD14, PSMD2, PSMD3, PSMD4, PSMD5, PSMD6, PSMD7, PSMD8, PSMD9, PSME1, PSME2, PSME3, PSME4, PSMF1, PTTG1IP, RAB40A, RAB40AL, RAB40B, RAB40C, RABGEF1, RAD18, RAD23A, RAD23B, RAD51, RAG1, RAG2, RALA, RALB, RANGAP1, RAPSN, RASD2, RASSF1, RB1, RBBP6, RBCK1, RBX1, RC3H1, RC3H2, RCHY1, RELA, RFFL, RFPL1, RFPL2, RFPL3, RFPL4A, RFPL4B, RFWD3, RHOBTB1, RHOBTB3, RING1, RIPK1, RLIM, RNF10, RNF103, RNF11, RNF111, RNF112, RNF113A, RNF113B, RNF114, RNF115, RNF121, RNF122, RNF123, RNF125, RNF126, RNF128, RNF13, RNF130, RNF133, RNF135, RNF138, RNF139, RNF14, RNF141, RNF144A, RNF144B, RNF145, RNF146, RNF148, RNF149, RNF150, RNF151, RNF152, RNF157, RNF166, RNF167, RNF168, RNF169, RNF17, RNF170, RNF175, RNF180, RNF181, RNF182, RNF183, RNF185, RNF186, RNF187, RNF19A, RNF19B, RNF2, RNF20, RNF207, RNF208, RNF212, RNF213, RNF214, RNF215, RNF216, RNF217, RNF220, RNF222, RNF24, RNF25, RNF26, RNF31, RNF32, RNF34, RNF38, RNF39, RNF4, RNF40, RNF41, RNF43, RNF44, RNF5, RNF6, RNF7, RNF8, RNFT1, RNFT2, RPA2, RPL13A, RPLP0, RPS27A, RSPRY1, RUSC1, RYBP, SAE1, SART3, SASH1, SCAMP3, SCN5A, SEPTIN4, SH3RF1, SH3RF2, SH3RF3, SHARPIN, SHPRH, SIAH1, SIAH2, SIRT1, SIRT2, SKI, SKP1, SKP2, SLC67A1, SMAD2, SMAD3, SMAD5, SMAD6, SMAD7, SMURF1, SMURF2, SNCAIP, SNX9, SOCS1, SOCS2, SOCS3, SOCS4, SOCS5, SOCS6, SOCS7, SPART, SPOP, SPOPL, SPRTN, SPSB1, SPSB2, SPSB3, SPSB4, SQSTM1, STAMBP, STAMBPL1, STING1, STUB1, STX8, SUGT1, SUMO1, SUMO2, SUZ12, SVBP, SYTL4, SYVN1, TAB2, TANK, TBC1D7, TCP1, TEX14, TMBIM6, TMEM129, TNFAIP1, TNFAIP3, TNFRSF14, TNFRSF1B, TNIP1, TNIP2, TNIP3, TNKS, TNKS2, TOLLIP, TOM1L1, TOP2A, TOPORS, TPP2, TRAF1, TRAF2, TRAF3, TRAF4, TRAF5, TRAF6, TRAF7, TRAIP, TREX1, TRIB1, TRIB2, TRIB3, TRIM10, TRIM11, TRIM13, TRIM15, TRIM17, TRIM2, TRIM21, TRIM22, TRIM23, TRIM24, TRIM25, TRIM26, TRIM27, TRIM28, TRIM3, TRIM31, TRIM32, TRIM33, TRIM35, TRIM36, TRIM37, TRIM38, TRIM39, TRIM4, TRIM40, TRIM41, TRIM42, TRIM43, TRIM44, TRIM45, TRIM46, TRIM47, TRIM48, TRIM49, TRIM5, TRIM50, TRIM51, TRIM52, TRIM54, TRIM55, TRIM56, TRIM58, TRIM59, TRIM6, TRIM6-TRIM34, TRIM60, TRIM61, TRIM62, TRIM63, TRIM64B, TRIM64C, TRIM65, TRIM67, TRIM68, TRIM69, TRIM71, TRIM72, TRIM73, TRIM74, TRIM8, TRIM9, TRIML1, TRIML2, TRIOBP, TRIP12, TRPC4AP, TSG101, TSPAN17, TSPYL5, TTC3, TTK, TUBA1B, TUBB, TULP4, TXNIP, UBA1, UBA2, UBA3, UBA5, UBA52, UBA6, UBA7, UBAC1, UBAP1, UBB, UBC, UBD, UBE2A, UBE2B, UBE2C, UBE2D1, UBE2D2, UBE2D3, UBE2D4, UBE2E1, UBE2E2, UBE2E3, UBE2F, UBE2G1, UBE2G2, UBE2H, UBE2I, UBE2J1, UBE2J2, UBE2K, UBE2L3, UBE2L6, UBE2M, UBE2N, UBE2NL, UBE2O, UBE2Q1, UBE2Q2, UBE2QL1, UBE2R2, UBE2S, UBE2T, UBE2U, UBE2V1, UBE2V2, UBE2W, UBE2Z, UBE3A, UBE3B, UBE3C, UBE3D, UBE4A, UBE4B, UBOX5, UBQLN1, UBQLN4, UBR1, UBR2, UBR3, UBR4, UBR5, UBR7, UBXN1, UBXN11, UBXN2A, UBXN2B, UBXN7, UCHL1, UCHL3, UCHL5, UEVLD, UFC1, UFD1, UFL1, UFM1, UHRF1, UHRF2, UIMC1, UNKL, USP1, USP10, USP11, USP12, USP13, USP14, USP15, USP16, USP17L12, USP18, USP19, USP2, USP20, USP21, USP22, USP24, USP25, USP26, USP27X, USP28, USP29, USP3, USP30, USP31, USP32, USP33, USP34, USP35, USP36, USP37, USP38, USP39, USP4, USP40, USP42, USP43, USP44, USP45, USP46, USP47, USP48, USP49, USP5, USP50, USP51, USP53, USP54, USP6, USP7, USP8, USP9X, USP9Y, USPL1, UVSSA, VCP, VCPIP1, VHL, VHLL, VPS28, VPS36, VPS41, VPS8, WAC, WASHC1, WDR48, WDSUB1, WDTC1, WFS1, WSB1, WSB2, WWP1, WWTR1, XBP1, XIAP, XRCC5, YOD1, ZBTB16, ZC3HC1, ZER1, ZFAND5, ZFAND6, ZFP91, ZMYM2, ZMYND11, ZNF207, ZNF675, ZNF746, ZNRF1, ZNRF2, ZNRF3, ZNRF4, ZRANB1, ZRANB3, ZSWIM2, ZYG11A, ZYG11B

Column: pone.0168968.s011.xlsx-siRNA_Combined_RSA-Symbol
Caption: prior to RSA analysis. All CRISPR and siRNA screening data can be found in S2–**S5**  RSA results for combined siRNA screen data.Only genes that intersect with the crRNA library were considered and no duplicate sequences already found in the OTP library were included from the Ambion data.(XLSX)  Click here for additional data file
Genes (634): AIRE, AKTIP, AMFR, ANAPC11, ANKIB1, AREL1, ARIH1, ARIH2, ASB1, ASB10, ASB11, ASB12, ASB13, ASB14, ASB15, ASB16, ASB17, ASB18, ASB2, ASB3, ASB4, ASB5, ASB6, ASB7, ASB8, ASB9, ATXN3, BAHD1, BAP1, BARD1, BAZ1B, BAZ2B, BFAR, BIRC2, BIRC3, BIRC6, BIRC7, BMI1, BRAP, BRCA1, BRCC3, BRPF1, BRPF3, BTRC, CACUL1, CALCOCO2, CAND1, CAND2, CBL, CBLB, CBLC, CBLL1, CBLL2, CCL20, CCNF, CDC34, CGRRF1, CHD4, CHD5, CHFR, CISH, CNOT4, COP1, COPS5, CUL1, CUL2, CUL3, CUL4A, CUL4B, CUL5, CUL7, CUL9, CXXC1, CYLD, DCUN1D1, DCUN1D2, DCUN1D3, DCUN1D4, DCUN1D5, DPF1, DPF2, DPF3, DTX1, DTX2, DTX3, DTX3L, DTX4, DZIP3, FBH1, FBXL12, FBXL13, FBXL14, FBXL15, FBXL16, FBXL17, FBXL18, FBXL19, FBXL2, FBXL20, FBXL22, FBXL3, FBXL4, FBXL5, FBXL6, FBXL7, FBXL8, FBXO10, FBXO11, FBXO15, FBXO16, FBXO17, FBXO2, FBXO21, FBXO22, FBXO24, FBXO25, FBXO27, FBXO28, FBXO3, FBXO30, FBXO31, FBXO32, FBXO33, FBXO34, FBXO36, FBXO38, FBXO39, FBXO4, FBXO40, FBXO41, FBXO42, FBXO43, FBXO44, FBXO45, FBXO46, FBXO47, FBXO48, FBXO5, FBXO6, FBXO7, FBXO8, FBXO9, FBXW10, FBXW11, FBXW12, FBXW2, FBXW4, FBXW5, FBXW7, FBXW8, FBXW9, FSD1L, G2E3, HACE1, HECTD1, HECTD2, HECTD3, HECTD4, HECW1, HECW2, HERC1, HERC2, HERC3, HERC4, HERC5, HERC6, HLTF, HR, HRC, HUWE1, INTS12, IRF2BP1, ISL1, ITCH, JADE1, JADE2, JADE3, JOSD1, JOSD2, KDM1B, KDM2A, KDM2B, KDM5B, KDM5C, KDM5D, KDM7A, KMT2B, KMT2C, KRTAP5-9, LGR6, LMO7, LMTK3, LNX1, LONRF1, LONRF2, LONRF3, LPXN, LRSAM1, LTN1, MAP3K1, MARCHF1, MARCHF10, MARCHF11, MARCHF2, MARCHF3, MARCHF4, MARCHF5, MARCHF6, MARCHF7, MARCHF8, MARCHF9, MDM2, MDM4, MEFV, MEX3A, MEX3B, MEX3C, MEX3D, MGRN1, MIB1, MIB2, MID1, MID2, MKRN1, MKRN2, MKRN3, MLLT10, MLLT6, MNAT1, MPND, MSL2, MTF2, MUL1, MYCBP2, MYLIP, MYSM1, NCCRP1, NEDD4, NEDD4L, NEURL1, NEURL2, NHLRC1, NLRC5, NOAZFP, NSD1, NSD3, OBI1, OIT3, OTUB1, OTUB2, OTUD1, OTUD4, OTUD5, OTUD6B, OTUD7A, OTUD7B, PAAF1, PAN2, PARP11, PATZ1, PCGF1, PCGF2, PCGF3, PCGF5, PCGF6, PDC, PDZRN3, PDZRN4, PEX10, PEX2, PHF1, PHF10, PHF11, PHF12, PHF13, PHF14, PHF19, PHF2, PHF20, PHF20L1, PHF21A, PHF21B, PHF23, PHF3, PHF5A, PHF6, PHF7, PHF8, PHRF1, PJA1, PJA2, PML, PPIL2, PRICKLE1, PRICKLE2, PRICKLE3, PRICKLE4, PRKN, PRPF19, PRPF8, PSMD14, RAB40A, RAB40AL, RAB40B, RAB40C, RAD18, RAG1, RAPSN, RBBP6, RBCK1, RBX1, RC3H1, RC3H2, RCHY1, RFFL, RFPL1, RFPL2, RFPL3, RFPL4B, RFWD3, RING1, RLIM, RNF10, RNF103, RNF11, RNF111, RNF112, RNF113A, RNF113B, RNF114, RNF115, RNF121, RNF122, RNF123, RNF125, RNF126, RNF128, RNF13, RNF130, RNF133, RNF135, RNF138, RNF139, RNF14, RNF141, RNF144A, RNF144B, RNF145, RNF146, RNF148, RNF149, RNF150, RNF151, RNF152, RNF166, RNF167, RNF168, RNF169, RNF17, RNF170, RNF175, RNF180, RNF181, RNF182, RNF183, RNF185, RNF186, RNF19A, RNF19B, RNF2, RNF20, RNF207, RNF208, RNF214, RNF215, RNF216, RNF217, RNF222, RNF24, RNF25, RNF26, RNF31, RNF32, RNF34, RNF38, RNF39, RNF4, RNF40, RNF41, RNF43, RNF44, RNF5, RNF6, RNF7, RNF8, RNFT1, RNFT2, RSF1, RSPRY1, RUFY1, SCEL, SENP2, SH3RF1, SH3RF2, SH3RF3, SHPRH, SIAH2, SKP2, SMURF1, SMURF2, SOCS1, SOCS2, SOCS3, SOCS4, SOCS5, SOCS6, SOCS7, SPSB1, SPSB2, SPSB3, SPSB4, STAMBP, STAMBPL1, STUB1, SYTL3, SYTL4, SYVN1, THNSL2, TNFAIP3, TNFRSF25, TOPORS, TRAF3, TRAF4, TRAF5, TRAF6, TRAF7, TRAIP, TRIL, TRIM11, TRIM13, TRIM15, TRIM17, TRIM2, TRIM21, TRIM22, TRIM23, TRIM24, TRIM25, TRIM26, TRIM28, TRIM3, TRIM31, TRIM32, TRIM33, TRIM35, TRIM37, TRIM38, TRIM39, TRIM4, TRIM40, TRIM41, TRIM42, TRIM43, TRIM45, TRIM46, TRIM47, TRIM48, TRIM5, TRIM50, TRIM51, TRIM52, TRIM54, TRIM55, TRIM56, TRIM58, TRIM59, TRIM6, TRIM6-TRIM34, TRIM60, TRIM62, TRIM63, TRIM65, TRIM67, TRIM68, TRIM69, TRIM71, TRIM72, TRIM77, TRIM8, TRIML1, TRIP12, TSG101, TTC3, TULP4, UBA1, UBA3, UBA5, UBA6, UBA7, UBE2A, UBE2B, UBE2C, UBE2D1, UBE2D2, UBE2D3, UBE2D4, UBE2E1, UBE2E2, UBE2E3, UBE2F, UBE2G1, UBE2G2, UBE2H, UBE2I, UBE2J1, UBE2J2, UBE2K, UBE2L3, UBE2L6, UBE2M, UBE2N, UBE2NL, UBE2O, UBE2Q1, UBE2Q2, UBE2QL1, UBE2R2, UBE2S, UBE2T, UBE2U, UBE2V1, UBE2V2, UBE2W, UBE2Z, UBE3A, UBE3B, UBE3C, UBE4A, UBE4B, UBL3, UBL4A, UBL5, UBOX5, UBR1, UBR2, UBR3, UBR5, UBTD1, UBTD2, UCHL1, UCHL3, UCHL5, UCK2, UEVLD, UFD1, UHRF1, UHRF2, UNK, USP1, USP10, USP11, USP12, USP13, USP14, USP15, USP16, USP17L2, USP18, USP19, USP2, USP20, USP21, USP22, USP24, USP25, USP26, USP27X, USP28, USP3, USP30, USP31, USP32, USP33, USP34, USP35, USP36, USP37, USP38, USP39, USP4, USP40, USP42, USP43, USP44, USP45, USP46, USP47, USP48, USP49, USP5, USP50, USP51, USP53, USP6, USP7, USP8, USP9X, USP9Y, USPL1, VCPIP1, VPS11, VPS18, VPS41, VPS8, WDR24, WDR59, WDSUB1, WSB1, WSB2, WWP1, XIAP, YOD1, ZFAND5, ZFAND6, ZMYND11, ZNF185, ZNF547, ZNF592, ZNRF1, ZNRF2, ZNRF3, ZNRF4, ZRANB1, ZSWIM2

Column: pone.0168968.s008.xlsx-Edit-R_crRNA_Area-Symbol
Caption: replication than were observed in the On-Target Plus siRNA screen (Fig 5A and 5B; **S2**)  Dharmacon Edit-R crRNA screen data.(XLSX)  Click here for additional data file
Genes (637): AIRE, AKTIP, AMFR, ANAPC11, ANKIB1, AREL1, ARIH1, ARIH2, ASB1, ASB10, ASB11, ASB12, ASB13, ASB14, ASB15, ASB16, ASB17, ASB18, ASB2, ASB3, ASB4, ASB5, ASB6, ASB7, ASB8, ASB9, ATXN3, BAHD1, BAP1, BARD1, BAZ1B, BAZ2B, BFAR, BIRC2, BIRC3, BIRC6, BIRC7, BMI1, BRAP, BRCA1, BRCC3, BRPF1, BRPF3, BTRC, CACUL1, CALCOCO2, CAND1, CAND2, CBL, CBLB, CBLC, CBLL1, CBLL2, CCL20, CCNF, CDC34, CGRRF1, CHD4, CHD5, CHFR, CISH, CNOT4, COP1, COPS5, CUL1, CUL2, CUL3, CUL4A, CUL4B, CUL5, CUL7, CUL9, CXXC1, CYLD, DCUN1D1, DCUN1D2, DCUN1D3, DCUN1D4, DCUN1D5, DPF1, DPF2, DPF3, DTX1, DTX2, DTX3, DTX3L, DTX4, DZIP3, FBH1, FBXL12, FBXL13, FBXL14, FBXL15, FBXL16, FBXL17, FBXL18, FBXL19, FBXL2, FBXL20, FBXL22, FBXL3, FBXL4, FBXL5, FBXL6, FBXL7, FBXL8, FBXO10, FBXO11, FBXO15, FBXO16, FBXO17, FBXO2, FBXO21, FBXO22, FBXO24, FBXO25, FBXO27, FBXO28, FBXO3, FBXO30, FBXO31, FBXO32, FBXO33, FBXO34, FBXO36, FBXO38, FBXO39, FBXO4, FBXO40, FBXO41, FBXO42, FBXO43, FBXO44, FBXO45, FBXO46, FBXO47, FBXO48, FBXO5, FBXO6, FBXO7, FBXO8, FBXO9, FBXW10, FBXW11, FBXW12, FBXW2, FBXW4, FBXW5, FBXW7, FBXW8, FBXW9, FSD1L, G2E3, HACE1, HECTD1, HECTD2, HECTD3, HECTD4, HECW1, HECW2, HERC1, HERC2, HERC3, HERC4, HERC5, HERC6, HLTF, HR, HRC, HUWE1, INTS12, IRF2BP1, ISL1, ITCH, JADE1, JADE2, JADE3, JOSD1, JOSD2, KDM1B, KDM2A, KDM2B, KDM5B, KDM5C, KDM5D, KDM7A, KMT2B, KMT2C, KMT2D, KRTAP5-9, LGR6, LMO7, LMTK3, LNX1, LONRF1, LONRF2, LONRF3, LPXN, LRSAM1, LTN1, MAP3K1, MARCHF1, MARCHF10, MARCHF11, MARCHF2, MARCHF3, MARCHF4, MARCHF5, MARCHF6, MARCHF7, MARCHF8, MARCHF9, MDM2, MDM4, MEFV, MEX3A, MEX3B, MEX3C, MEX3D, MGRN1, MIB1, MIB2, MID1, MID2, MKRN1, MKRN2, MKRN3, MLLT10, MLLT6, MNAT1, MPND, MSL2, MTF2, MUL1, MYCBP2, MYLIP, MYSM1, NCCRP1, NEDD4, NEDD4L, NEURL1, NEURL2, NHLRC1, NLRC5, NOAZFP, NSD1, NSD3, OBI1, OIT3, OTUB1, OTUB2, OTUD1, OTUD4, OTUD5, OTUD6B, OTUD7A, OTUD7B, PAAF1, PAN2, PARP11, PATZ1, PCGF1, PCGF2, PCGF3, PCGF5, PCGF6, PDC, PDZRN3, PDZRN4, PEX10, PEX2, PHF1, PHF10, PHF11, PHF12, PHF13, PHF14, PHF19, PHF2, PHF20, PHF20L1, PHF21A, PHF21B, PHF23, PHF3, PHF5A, PHF6, PHF7, PHF8, PHRF1, PJA1, PJA2, PML, PPIL2, PRICKLE1, PRICKLE2, PRICKLE3, PRICKLE4, PRKN, PRPF19, PRPF8, PSMD14, RAB40A, RAB40AL, RAB40B, RAB40C, RAD18, RAG1, RAPSN, RBBP6, RBCK1, RBX1, RC3H1, RC3H2, RCHY1, RFFL, RFPL1, RFPL2, RFPL3, RFPL4B, RFWD3, RING1, RLIM, RNF10, RNF103, RNF11, RNF111, RNF112, RNF113A, RNF113B, RNF114, RNF115, RNF121, RNF122, RNF123, RNF125, RNF126, RNF128, RNF13, RNF130, RNF133, RNF135, RNF138, RNF139, RNF14, RNF141, RNF144A, RNF144B, RNF145, RNF146, RNF148, RNF149, RNF150, RNF151, RNF152, RNF166, RNF167, RNF168, RNF169, RNF17, RNF170, RNF175, RNF180, RNF181, RNF182, RNF183, RNF185, RNF186, RNF19A, RNF19B, RNF2, RNF20, RNF207, RNF208, RNF214, RNF215, RNF216, RNF217, RNF222, RNF24, RNF25, RNF26, RNF31, RNF32, RNF34, RNF38, RNF39, RNF4, RNF40, RNF41, RNF43, RNF44, RNF5, RNF6, RNF7, RNF8, RNFT1, RNFT2, RSF1, RSPRY1, RUFY1, SCEL, SENP2, SH3RF1, SH3RF2, SH3RF3, SHPRH, SIAH2, SKP2, SMURF1, SMURF2, SOCS1, SOCS2, SOCS3, SOCS4, SOCS5, SOCS6, SOCS7, SPSB1, SPSB2, SPSB3, SPSB4, STAMBP, STAMBPL1, STUB1, SYTL3, SYTL4, SYVN1, THNSL2, TNFAIP3, TNFRSF25, TOPORS, TRAF3, TRAF4, TRAF5, TRAF6, TRAF7, TRAIP, TRIL, TRIM11, TRIM13, TRIM15, TRIM17, TRIM2, TRIM21, TRIM22, TRIM23, TRIM24, TRIM25, TRIM26, TRIM28, TRIM3, TRIM31, TRIM32, TRIM33, TRIM35, TRIM37, TRIM38, TRIM39, TRIM4, TRIM40, TRIM41, TRIM42, TRIM43, TRIM45, TRIM46, TRIM47, TRIM48, TRIM49B, TRIM5, TRIM50, TRIM51, TRIM52, TRIM54, TRIM55, TRIM56, TRIM58, TRIM59, TRIM6, TRIM6-TRIM34, TRIM60, TRIM62, TRIM63, TRIM64C, TRIM65, TRIM67, TRIM68, TRIM69, TRIM71, TRIM72, TRIM77, TRIM8, TRIML1, TRIP12, TSG101, TTC3, TULP4, UBA1, UBA3, UBA5, UBA6, UBA7, UBE2A, UBE2B, UBE2C, UBE2D1, UBE2D2, UBE2D3, UBE2D4, UBE2E1, UBE2E2, UBE2E3, UBE2F, UBE2G1, UBE2G2, UBE2H, UBE2I, UBE2J1, UBE2J2, UBE2K, UBE2L3, UBE2L6, UBE2M, UBE2N, UBE2NL, UBE2O, UBE2Q1, UBE2Q2, UBE2QL1, UBE2R2, UBE2S, UBE2T, UBE2U, UBE2V1, UBE2V2, UBE2W, UBE2Z, UBE3A, UBE3B, UBE3C, UBE4A, UBE4B, UBL3, UBL4A, UBL5, UBOX5, UBR1, UBR2, UBR3, UBR5, UBTD1, UBTD2, UCHL1, UCHL3, UCHL5, UCK2, UEVLD, UFD1, UHRF1, UHRF2, UNK, USP1, USP10, USP11, USP12, USP13, USP14, USP15, USP16, USP17L2, USP18, USP19, USP2, USP20, USP21, USP22, USP24, USP25, USP26, USP27X, USP28, USP3, USP30, USP31, USP32, USP33, USP34, USP35, USP36, USP37, USP38, USP39, USP4, USP40, USP42, USP43, USP44, USP45, USP46, USP47, USP48, USP49, USP5, USP50, USP51, USP53, USP6, USP7, USP8, USP9X, USP9Y, USPL1, VCPIP1, VPS11, VPS18, VPS41, VPS8, WDR24, WDR59, WDSUB1, WSB1, WSB2, WWP1, XIAP, YOD1, ZFAND5, ZFAND6, ZMYND11, ZNF185, ZNF547, ZNF592, ZNRF1, ZNRF2, ZNRF3, ZNRF4, ZRANB1, ZSWIM2
